Source: Rummagene, which extracts columns of genes from supplementary tables. Genes are given as human symbols even where the study used another organism, and not in the table's order.

Genes (14): RPL19, LIPE, SLC2A2, CCND1, SLC27A4, SLC15A1, PNPLA2, TBX1, FABP1, SLC2A5, SLC5A1, KLK15, CD36, TNFRSF9
Column: KGMI_11_1737307.nxml--Primers
Caption: end of amplification. The primer sequences for the targeted mouse genes are presented in **Table 1**  qPCR primer sequences for the targeted mouse genesUCP-1Elovl6Elovl3CideaDio2PGC1aACOTBX1CD137HSLATGLCidecPlin1Plin2FATP4CD36FABP1IntectinCCND1GLUT2GLUT5SGLT1PEPT1RPL19

Paper: PMC7524283
